Paper: PMC11127276
Source: Rummagene, which extracts columns of genes from supplementary tables. Genes are given as human symbols even where the study used another organism, and not in the table's order.

Column: main.nxml-Table_1-Human_gene_ID; main.nxml-Table_1-Human_gene_symbol
Genes (14): SERPINH1 SLC5A3 ETFBKMT MANF EPS8L1 ATP5F1E NDUFA2 PIERCE1 TENT5A HSPA5 PLA2G4E TOMM7 GNG5 ZNF436

Column: mmc1.xlsx-Stable_1_125_DEGs-Human_gene_ID
Genes (104): COX5A HINT1 MANF ATP6V0B GRIN1 TMEM59 RPL30 KAT6B PIERCE1 FNBP4 TNIK PLCD4 ARMCX5 SPEF1 SERPINH1 MPC2 ARLN ALDH16A1 TRPT1 IRF2 EPS8L1 SEM1 COX14 EPS15L1 UQCR10 STX3 SYT1 PANK2 NRXN3 ETFA MRPL14 RPLP2 PLA2G4E SLC5A3 C17orf75 UVSSA TOMM7 CHD8 MKKS TRIP6 COX7A2 ATP5F1E PYCR3 CDK2AP2 TMBIM6 ARHGAP21 ETFBKMT RING1 ADAM23 FKBP4 SLC6A6 ZFP36L1 COX6B1 RPS12 TM9SF1 CLIP3 NDUFA2 HAX1 ATOX1 HSPH1 SH3BP5L PDIA6 DIRAS2 RHEB ACAA1 DBI SDHD RPL27A PNKD ST8SIA1 ATP5PD RPL10 ZNF436 NFIX ANAPC13 CHCHD2 LUC7L2 MRPS6 SNAPC4 RPLP1 TMED4 RPN1 HSP90B1 HSPE1 DDR2 RPL34 SERP1 TENT5A NPY1R PDIA3 OCLN SLC71A2 PDIA4 HMGN1 TMX1 SAYSD1 GNG5 PHKA2 ZKSCAN2 LEMD2 SLC7A8 IGLON5 RPL35A HSPA5

Column: mmc1.xlsx-Stable_1_125_DEGs-Human_gene_symbol
Genes (107): ARMCX5 ST8SIA1 ARHGAP21 TENT5A STX3 SLC7A8 RPS12 UQCR10 PLA2G4E COX14 NPY1R ATP5F1E RPLP1 DIRAS2 PLCD4 SERP1 NRXN3 FNBP4 HSPE1 RPL35A SLC71A2 MT-ND6 ARLN PANK2 ATP5PD TRPT1 RPLP2 HSP90B1 MRPL14 PNKD HMGN1 DBI RPL30 ADAM23 SLC5A3 TMBIM6 SYT1 TRIP6 CLIP3 HSPH1 RPL10 TMED4 RPL34 COX5A IGLON5 FKBP4 ETFA ATOX1 GRIN1 TNIK SDHD EPS8L1 RPN1 HAX1 ETFBKMT PYCR3 CHD8 CHCHD2 EPS15L1 TMEM59 ATP6V0B MANF RHEB UVSSA COX7A2 HSPA5 ACAA1 DDR2 MKKS MT-ND4 TM9SF1 NDUFA2 PHKA2 NFIX C17orf75 LEMD2 KAT6B HINT1 SNAPC4 MRPS6 SH3BP5L ZKSCAN2 MT-ND5 RPL27A COX6B1 ANAPC13 PDIA3 ZNF436 SEM1 SLC6A6 LUC7L2 TMX1 SPEF1 RING1 MPC2 IRF2 TOMM7 SERPINH1 CDK2AP2 ALDH16A1 SAYSD1 ZFP36L1 PIERCE1 OCLN PDIA4 PDIA6 GNG5
